Gene lists read by software from the paper's tables and supplementary files (Rummagene). Names were converted to human gene symbols, whatever the organism studied; row order is not kept.

Genes (26): APOL1 ARF5 CDC42 CP CXCR2 DEFA1 DEFA3 GLIPR2 H3C1 H4C1 HGFAC HPR ITGB2 ITIH4 MAPK4 PF4 S100A8 S100A9 S1PR4 SAA1 SERPINA1 SERPINE1 SLC16A3 SPN TNN VWF
Column: 41598_2025_Article_6430.nxml-Table_2-Gene_name

Genes (1496): A1BG A2M A2ML1 ABAT ABCB1 ABCB4 ABCB6 ABI1 ABI3BP ACAA1 ACAA2 ACAD10 ACADSB ACADVL ACAT1 ACE ACHE ACLY ACO1 ACO2 ACSF2 ACSL1 ACSL4 ACTB ACTC1 ACTN1 ACTN4 ACTR1A ACTR2 ACTR3 ADAM10 ADAM15 ADAMDEC1 ADAMTS13 ADAMTSL2 ADD1 ADD2 ADD3 ADGRE5 ADGRG3 ADGRG6 ADGRL2 ADGRL4 ADH1A ADH1B ADH4 ADH6 ADIPOQ ADSS2 AFM AGAP1 AGRN AGT AGXT AHCY AHCYL1 AHNAK AHSA1 AHSG AIDA AK1 AKR1A1 AKR1C4 AKR7A3 ALAD ALB ALCAM ALDH16A1 ALDH1A1 ALDH1L1 ALDH2 ALDH3B1 ALDH9A1 ALDOA ALDOB ALDOC ALOX12B ALPL AMBP AMPD3 AMPH ANGPT1 ANGPTL2 ANGPTL3 ANGPTL4 ANGPTL6 ANK1 ANO6 ANPEP ANTXR2 ANXA1 ANXA11 ANXA2 ANXA3 ANXA4 ANXA5 ANXA6 ANXA7 AOC3 AOX1 AP2A1 AP2B1 AP2M1 AP2S1 APCS APEH APMAP APOA1 APOA2 APOA4 APOA5 APOB APOC1 APOC2 APOC3 APOC4 APOD APOE APOF APOH APOL1 APOM APRT AQP1 ARF3 ARF4 ARF5 ARF6 ARG1 ARHGAP45 ARHGDIA ARHGDIB ARHGEF1 ARL3 ARPC2 ARPC3 ARPC4 ARPC5 ARPC5L ARRDC1 ASL ASS1 ATP1A1 ATP1A2 ATP1A3 ATP1B1 ATP1B2 ATP1B3 ATP2A2 ATP2B1 ATP2B2 ATP2B4 ATP5F1A ATP5F1B ATP5F1C ATP5F1D ATP6V0A1 ATP6V0A2 ATP6V0D1 ATP6V1A ATP6V1B2 ATP6V1C1 ATP6V1D ATP6V1E1 ATP6V1F ATP6V1H ATRN AZGP1 AZU1 B2M B4GALT1 BAIAP2 BAIAP2L1 BASP1 BCAM BCAP31 BCHE BGN BHMT BIN2 BLMH BLVRB BMP1 BPIFB1 BRK1 BSG BST1 BST2 BTD C16orf54 C1QA C1QB C1QC C1QTNF5 C1R C1RL C1S C1orf56 C2 C3 C4A C4B C4BPA C4BPB C5 C5AR1 C6 C7 C8A C8B C8G C9 CA1 CA2 CA3 CA4 CA6 CAB39 CALB2 CALCRL CALM3 CALML3 CALML5 CALR CAMK2A CAMK2B CAMP CAND1 CANX CAP1 CAPG CAPN1 CAPNS1 CAPZA1 CAPZA2 CAPZB CASP14 CASP3 CAST CAT CAVIN2 CBR1 CCAR2 CCDC39 CCR1 CCT2 CCT3 CCT4 CCT5 CCT6A CCT7 CCT8 CD101 CD109 CD14 CD151 CD163 CD177 CD209 CD2AP CD300A CD34 CD36 CD37 CD38 CD3D CD44 CD46 CD47 CD48 CD53 CD55 CD59 CD5L CD63 CD81 CD82 CD84 CD8A CD9 CD93 CD99 CD99L2 CDC42 CDC42BPB CDC50A CDH1 CDH5 CDH6 CDSN CEACAM1 CEACAM3 CEACAM6 CEACAM8 CES1 CETP CFD CFH CFHR1 CFHR2 CFHR4 CFHR5 CFI CFL1 CFP CHGA CHI3L1 CHMP1B CHMP2A CHMP4A CHMP6 CIB1 CKB CKMT1A CLC CLDN5 CLEC12A CLEC1B CLEC3B CLEC4D CLEC5A CLIC1 CLIC2 CLIC4 CLTA CLTB CLTC CLU CMAS CNDP1 CNDP2 CNN2 CNP CNTN1 COL18A1 COL6A1 COL6A2 COL6A3 COL6A6 COLEC10 COLEC11 COMP COPS2 COPS5 CORO1A CORO1C COTL1 COX5A COXFA4 CP CPB2 CPM CPN1 CPN2 CPNE1 CPNE2 CPNE3 CPS1 CR1 CRIP2 CRKL CRMP1 CRP CRTAC1 CRYAB CRYZ CS CSF2RA CSNK1G1 CSRP1 CST3 CST6 CSTA CSTB CTBP1 CTNNA1 CTNNB1 CTNND1 CTSB CTSD CTSG CTTN CUL3 CUTA CUZD1 CXCR1 CXCR2 CYB5A CYBA CYBB CYCS CYFIP1 CYFIP2 CYRIB CYTH1 DAAM1 DAG1 DARS2 DBH DBI DBNL DCD DCN DCTN1 DCTN2 DCXR DDAH1 DDAH2 DECR1 DEF6 DEFA1 DEFA3 DENND2D DERA DIAPH1 DIP2B DIRAS2 DLAT DLD DLST DMBT1 DMKN DMTN DNAJA2 DNAJC25-GNG10 DNASE1L1 DNM1 DNM1L DNPEP DOCK10 DOCK11 DOCK2 DOCK8 DPP4 DPYS DPYSL2 DSC1 DSG1 DSP DUSP3 DYNC1H1 DYNLL1 DYSF EAPP ECHS1 ECM1 EEF1A1 EEF1B2 EEF1D EEF1G EEF2 EFEMP1 EFEMP2 EFHD2 EHD1 EHD3 EHD4 EIF3A EIF3CL EIF4A1 EIF4B EIF5A ELMO1 EMB EMILIN1 EMILIN2 ENG ENO1 ENO2 ENPEP EPB41 EPB41L2 EPB41L3 EPB42 EPHX1 EPHX2 EPPK1 EPS8 EPX ERBIN ERMAP ESAM EVA1A EVA1B EVI2B EXOC7 EXTL2 EZR F10 F11 F11R F12 F13A1 F13B F2 F5 F8 F9 FABP1 FABP4 FABP5 FAH FAM151A FAS FASN FAT1 FBLN1 FBLN2 FBLN5 FBN1 FBP1 FBXL20 FCAR FCER1G FCGBP FCGR1A FCGR2A FCGR3B FCMR FCN1 FCN2 FCN3 FERMT2 FERMT3 FETUB FGA FGB FGG FGL1 FGL2 FGR FH FHL1 FKBP1A FLG FLG2 FLNA FLOT1 FLOT2 FMNL1 FN1 FOLR2 FPR1 FSCN1 FTCD FTH1 FTL FUOM FUS FYB1 G6PD GABARAPL2 GANAB GAPDH GAS7 GBA1 GC GCA GCG GCH1 GDI1 GDI2 GGCT GGH GGT1 GGT5 GIMAP5 GLDC GLIPR2 GLO1 GLRX GLUD1 GLUL GLYAT GMFG GMPPB GNA13 GNAI2 GNAI3 GNAO1 GNAQ GNAS GNAZ GNB1 GNB2 GNB4 GNG12 GNG2 GNG3 GNG5 GNG7 GNPDA1 GNPTG GOLGA7 GOLM1 GOLPH3 GOT1 GOT2 GP1BA GP1BB GP2 GP5 GP9 GPHN GPI GPLD1 GPM6A GPM6B GPR84 GPRC5B GPRC5C GPSM3 GPT GPX1 GPX3 GRB2 GRHPR GRK6 GSDMA GSN GSR GSS GSTA2 GSTO1 GSTP1 GTF3C3 GYG1 GYPA GYPC H1-0 H1-3 H2AC20 H2AX H2AZ2 H2BC18 H2BC26 H3-3A H3-7 H3C1 H3C15 H4C1 HABP2 HAL HAO1 HBA1 HBB HBD HBG1 HCK HCLS1 HEBP1 HEG1 HEXB HGFAC HK1 HK3 HLA-A HLA-B HLA-C HLA-DRA HLA-DRB1 HLA-DRB5 HMGCL HMGCS2 HNRNPA2B1 HNRNPK HP HPCAL1 HPN HPR HPRT1 HPX HRG HSD17B13 HSD17B4 HSP90AA1 HSP90AB1 HSP90B1 HSPA12B HSPA1B HSPA4 HSPA5 HSPA8 HSPA9 HSPB1 HSPD1 HSPE1 HSPG2 HTRA1 HYOU1 ICAM1 ICAM2 ICAM3 IDE IDH1 IDH3A IDH3B IFITM2 IGF2 IGF2R IGFALS IGFBP1 IGFBP2 IGFBP3 IGFBP4 IGLL1 IGLL5 IGSF8 IL17RA IL18R1 IL1RAP ILK INA INHBC INHBE INSR IQGAP1 IQGAP2 ISOC1 IST1 ITGA1 ITGA2 ITGA2B ITGA4 ITGA5 ITGA6 ITGA9 ITGAL ITGAM ITGAX ITGB1 ITGB2 ITGB3 ITIH1 ITIH2 ITIH3 ITIH4 ITLN1 ITM2B IVL JAK1 JCHAIN JUP KCNAB2 KCTD12 KEL KIAA0040 KLKB1 KNG1 KPLCE KPNB1 KPRP KRAS KRT1 KRT10 KRT13 KRT14 KRT15 KRT16 KRT17 KRT18 KRT2 KRT23 KRT4 KRT5 KRT6A KRT6B KRT6C KRT72 KRT77 KRT78 KRT8 KRT80 KRT81 KRT9 KRTDAP LACTB LAIR1 LAMA2 LAMB1 LAMC1 LAMP1 LAMP2 LAP3 LASP1 LAT2 LBP LCAT LCN1 LCN2 LCP1 LDHA LDHB LGALS1 LGALS3 LGALS3BP LGALS7 LILRB3 LIMS1 LIPC LITAF LMAN1 LMAN2 LMBRD1 LMNA LMNB2 LNPEP LOC102723407 LORICRIN LOXL1 LPA LRG1 LRP1 LRRC25 LRRC32 LSR LTA4H LTB4R LTBP1 LTBP2 LTF LUM LY6D LY6G6F LY96 LYN LYVE1 LYZ MACROH2A1 MACROH2A2 MAL2 MAMDC2 MAN1A1 MAN2A1 MAN2C1 MAP1A MAP2 MAPK1 MAPK4 MAPT MARCKS MARCKSL1 MARK2 MASP1 MASP2 MAT2A MBL2 MBP MCEMP1 MDH1 MDH2 ME1 MFAP4 MFGE8 MGAM MGAT1 MGP MIF MINK1 MME MMP2 MMP25 MMP8 MMP9 MMRN1 MMRN2 MOB1B MOG MPIG6B MPO MPP1 MPP7 MPST MPZL1 MRC1 MS4A1 MSN MST1 MT1F MT1X MTHFD1 MTPN MTTP MUC1 MUC5B MUCL1 MVP MYADM MYCT1 MYH10 MYH14 MYH9 MYL1 MYL11 MYL12B MYL4 MYL6 MYO1B MYO1D MYO1G NAGK NAMPT NAPA NAPB NAPG NAPRT NAXD NCAM1 NCCRP1 NCDN NCKAP1 NCKAP1L NCSTN NDRG1 NDUFA6 NDUFS1 NDUFS3 NEDD8-MDP1 NEFH NEFL NEFM NHERF1 NHERF2 NIBAN1 NID1 NME1-NME2 NOTCH1 NOTCH3 NOTCH4 NPC2 NPEPPS NPM1 NPPA NPTX2 NRAS NRP1 NSF NSFL1C NT5E NUCB1 NUMB OAF OGDH OGDHL OIT3 OLFM1 OLFM4 ORAI1 ORM1 ORM2 OSTF1 OTUB1 OXSR1 P2RY2 P4HB PABPC1 PACSIN1 PACSIN2 PAICS PAK2 PAK3 PAM PARK7 PARVB PARVG PCBP1 PCBP2 PCCA PCCB PCK2 PCP4 PCSK1N PCSK6 PCSK9 PCYOX1 PDCD10 PDCD6 PDCD6IP PDHA1 PDHB PDIA3 PDIA6 PDLIM1 PEA15 PEBP1 PECAM1 PEF1 PF4 PFKL PFN1 PFN2 PGAM1 PGD PGK1 PGLYRP1 PGLYRP2 PGM1 PGRMC2 PHGDH PI4K2A PI4KA PIGR PIP PIP4K2A PKLR PKM PKP1 PKP2 PLA2G2A PLCB3 PLEC PLEK PLEKHO2 PLG PLIN4 PLOD1 PLP1 PLP2 PLS3 PLSCR1 PLSCR3 PLSCR4 PLTP PLVAP PLXDC2 PLXNB2 PLXNC1 PM20D1 PNP PODXL POF1B PON1 PON3 POSTN PPA1 PPBP PPIA PPIB PPME1 PPP1CA PPP1CC PPP2CB PPP2R1A PPP3CA PPP3R1 PRDX1 PRDX2 PRDX4 PRDX5 PRDX6 PRG2 PRG4 PRKACB PRKAR1A PRKCB PRKCD PRKCSH PRKDC PROC PROS1 PROZ PRPS1 PRPSAP2 PRR4 PRSS2 PRSS3 PSAP PSMA1 PSMA2 PSMA3 PSMA4 PSMA5 PSMA6 PSMA7 PSMB1 PSMB10 PSMB2 PSMB3 PSMB4 PSMB5 PSMB6 PSMB7 PSMB8 PSMB9 PSMC1 PSMC2 PSMC3 PSMC4 PSMC5 PSMD11 PSMD12 PSMD13 PSMD14 PSMD2 PSMD3 PSMD6 PSME1 PSME2 PSTPIP1 PTAFR PTGDS PTGES3 PTGFRN PTK2B PTK7 PTPN6 PTPRA PTPRB PTPRC PTPRCAP PTPRE PTPRJ PTX3 PURA PVR PXDN PYCARD PYGL PYGM PZP QARS1 QSOX1 RAB10 RAB11B RAB13 RAB14 RAB1A RAB1B RAB27A RAB27B RAB2A RAB31 RAB32 RAB35 RAB3A RAB4A RAB5B RAB5C RAB6A RAB6B RAB7A RAB8A RAB8B RAC1 RAC2 RACK1 RALA RALB RAN RANBP1 RANBP2 RAP1A RAP1B RAP2A RAP2B RAP2C RARRES2 RASA2 RASA3 RASAL3 RASGRP2 RBP4 RDX REEP5 REEP6 RELN RETN RGS14 RGS19 RHD RHEB RHOA RHOF RHOG RIPOR1 RIPOR2 RNASE4 RNF11 RNF149 RP2 RPIA RPL10 RPL11 RPL12 RPL13 RPL14 RPL22 RPL23 RPL27 RPL31 RPL4 RPL7A RPLP0 RPLP2 RPS14 RPS19 RPS25 RPS3 RPS6KA1 RPS7 RPS9 RPSA RRAS RRBP1 RSU1 RTN3 RUVBL1 S100A10 S100A11 S100A12 S100A4 S100A6 S100A7 S100A8 S100A9 S100P S1PR4 SAA1 SAA2 SAA2-SAA4 SBSN SCARB1 SCGB1D2 SCO2 SDC1 SDC4 SDCBP SEC22B SELENBP1 SELENOP SELL SELP SELPLG SEMA4A SEMA4B SEPTIN11 SEPTIN2 SEPTIN5 SEPTIN7 SEPTIN9 SERPINA1 SERPINA10 SERPINA12 SERPINA3 SERPINA4 SERPINA5 SERPINA6 SERPINA7 SERPINB1 SERPINB12 SERPINB2 SERPINB3 SERPINB4 SERPINB6 SERPINB8 SERPINC1 SERPIND1 SERPINE1 SERPINF1 SERPINF2 SERPING1 SFTPA1 SH3BGRL SH3BGRL3 SH3GL2 SH3GLB2 SHANK3 SHBG SHMT1 SIGLEC9 SIRPA SIRT2 SKP1 SLA SLC11A2 SLC12A5 SLC12A6 SLC16A1 SLC16A3 SLC16A7 SLC19A1 SLC1A2 SLC1A4 SLC1A5 SLC22A16 SLC25A22 SLC25A3 SLC25A4 SLC25A5 SLC29A1 SLC2A1 SLC2A2 SLC2A3 SLC2A5 SLC30A1 SLC35A4 SLC38A5 SLC39A14 SLC3A2 SLC43A1 SLC44A1 SLC44A2 SLC4A1 SLC6A1 SLC7A1 SLC7A5 SLK SLPI SMIM1 SNAP23 SNAP25 SNAP91 SNCA SOD1 SOD2 SORD SPARCL1 SPN SPP2 SPRR1B SPRR2D SPTA1 SPTAN1 SPTB SPTBN1 SPTBN2 SRC SRGAP2 SRGN SRI SSC5D SSR1 ST13 ST8SIA4 STAT3 STEAP3 STEAP4 STIP1 STK10 STK24 STK26 STMN1 STOM STX11 STX12 STX1B STX4 STX6 STX7 STXBP1 STXBP2 STXBP3 SUCLG1 SULT1A1 SULT2A1 SUMO3 SVEP1 SVIP SYK SYN1 SYN2 SYNE1 SYNGR1 SYP SYT1 TAGLN2 TALDO1 TAOK1 TAOK3 TBC1D10B TBCA TCP1 TF TFG TFRC TGFB1 TGFBI TGM1 TGM2 TGM3 THBS1 THBS2 THBS3 THBS4 THY1 TIMM13 TIMP1 TKFC TKT TLN1 TLR2 TMBIM1 TMC6 TMC8 TMOD1 TMSB4X TMT1A TNC TNFAIP2 TNFAIP8 TNN TNXB TOLLIP TOP1 TPI1 TPM1 TPM3 TPM4 TPP2 TPPP TRAPPC3 TREM1 TSG101 TSKU TSN TSPAN14 TSPAN2 TSPAN4 TSPAN9 TST TTN TTR TTYH3 TUBA1A TUBA4A TUBB TUBB2A TUBB3 TUBB4A TUBB4B TXN TXNDC5 TXNIP TYMP TYROBP UBA1 UBC UBE2K UBE2M UBE2NL UBE2V2 UBR4 UCHL1 UGGT1 UGP2 UPB1 UQCRC1 UROC1 USP5 VAC14 VAMP2 VAMP3 VAMP5 VASP VAT1 VCAM1 VCAN VCL VCP VDAC1 VDAC2 VDAC3 VIM VNN1 VNN2 VPS28 VPS35 VPS4B VSIG4 VSIR VSNL1 VSTM1 VTN VWF WARS1 WASF2 WBP2 WDR1 WDR91 WNK1 XAB2 XDH XPNPEP2 XRCC6 YARS1 YES1 YKT6 YWHAB YWHAE YWHAG YWHAH YWHAQ YWHAZ ZC3HAV1 ZDHHC5 ZYX
Column: 41598_2025_6430_MOESM2_ESM.xlsx-Table_S4-Unnamed_6; 41598_2025_6430_MOESM2_ESM.xlsx-TableS10-Unnamed_50

Genes (227): ACAD10 ACADSB ACO2 ACSF2 ADAMTS13 ADGRL2 ADSS2 AMPH AP2B1 AP2M1 APOC2 ARPC5L ATP1A2 ATP1A3 ATP1B1 ATP1B2 ATP2A2 ATP2B1 ATP2B2 ATP5F1A ATP5F1B ATP5F1C ATP5F1D ATP6V1A ATP6V1B2 ATP6V1C1 ATP6V1D ATP6V1E1 ATP6V1F ATP6V1H CALB2 CAMK2A CAMK2B CAMP CCDC39 CDH5 CHMP1B CKB CNTN1 COX5A COXFA4 CS CSRP1 CTSB CYCS DAAM1 DARS2 DIRAS2 DLAT DMKN DNAJA2 DNM1 DOCK10 DOCK11 DPYSL2 DUSP3 DYNC1H1 EIF4A1 EMILIN1 ENO2 FSCN1 FUS GDI1 GGH GGT5 GNAO1 GNAZ GNG3 GOT1 GOT2 GPHN GPM6A GPM6B GPR84 GPT H1-0 H1-3 HK1 HLA-B HNRNPA2B1 HNRNPK HPCAL1 HSPA12B HSPA4 HSPA9 IDH3A IDH3B INA IVL KIAA0040 KRT13 KRT18 KRT4 KRT81 KRTDAP LASP1 LMNB2 LNPEP LOXL1 LPA LYZ MAP1A MAP2 MAPT MAT2A MBP MDH1 MDH2 MGP MOG MPZL1 MTTP MYO1B NAPB NAPG NCDN NDUFA6 NDUFS1 NDUFS3 NEFH NEFL NEFM NOTCH4 NPC2 NSF NSFL1C OTUB1 PACSIN1 PAK3 PCP4 PCSK1N PCSK9 PDHA1 PDHB PDIA3 PEA15 PFN2 PGAM1 PI4KA PLP1 PLS3 PPBP PPP2R1A PPP3CA PRDX2 PRKCB PRKDC PROZ PRR4 PRSS2 PRSS3 PSMD14 PURA PYGM RAB3A RAB6B RANBP2 RAP2A RASA3 RIPOR1 RNASE4 RNF149 RPL10 RPL11 RPS19 RPS25 RPS7 RTN3 RUVBL1 SCGB1D2 SCO2 SEC22B SEPTIN11 SEPTIN5 SEPTIN7 SERPINA12 SERPINB6 SH3GL2 SH3GLB2 SIRT2 SLC12A6 SLC1A2 SLC25A22 SLC25A3 SLC25A4 SLC25A5 SNAP25 SNAP91 SPTAN1 SPTBN1 SSR1 STAT3 STIP1 STX12 STX1B STXBP1 SYN1 SYN2 SYNGR1 SYP SYT1 TAOK1 TIMM13 TPM3 TPM4 TPPP TSKU TUBA1A TUBA4A TUBB2A TUBB3 TUBB4A TUBB4B UBA1 UGGT1 UQCRC1 USP5 VAMP2 VDAC1 VDAC2 VDAC3 VSIR VSNL1 WNK1 XAB2 XPNPEP2 YKT6
Column: 41598_2025_6430_MOESM2_ESM.xlsx-Table_S7-Table_S7

Genes (107): A2ML1 ABCB6 AHNAK AK1 ALOX12B ANXA2 ARG1 BLMH BPIFB1 CALM3 CALML3 CALML5 CASP14 CAVIN2 CD99 CDH6 CDSN CEACAM1 CHGA CST6 CSTA CTSD CTTN CUL3 CUTA DCD DSC1 DSG1 DSP DYNLL1 ECM1 EPPK1 FABP5 FGA FGB FLG FLG2 GBA1 GGCT GIMAP5 GSDMA HAL HEXB HSD17B4 HSPB1 IDE IGFBP3 IQGAP2 JUP KPLCE KPRP KRT1 KRT10 KRT14 KRT15 KRT16 KRT17 KRT2 KRT23 KRT5 KRT6A KRT6B KRT6C KRT72 KRT77 KRT78 KRT8 KRT80 KRT9 LCN1 LGALS7 LMNA LORICRIN LSR LTBP2 LY6D MAL2 MS4A1 MT1F MYH14 NCCRP1 NPM1 NPPA NUCB1 OXSR1 PI4K2A PKP1 PLEC POF1B PPP2CB PSAP RPL22 S100A7 SBSN SERPINB12 SERPINB2 SERPINB3 SERPINB4 SERPINB8 SLC22A16 SOD1 SPRR1B SPRR2D TGM1 TGM3 TXN TYMP
Column: 41598_2025_6430_MOESM2_ESM.xlsx-Table_S7-List_of_proteins_clustered_in_modules_for_WGCNA

Genes (139): A2M ABI3BP ACHE ADAMDEC1 ADGRG6 ADIPOQ AGAP1 AHSG AIDA AKR1A1 ANGPT1 ANGPTL2 ANGPTL6 AP2A1 ATP6V0A1 ATP6V0D1 BCAM BCHE BMP1 C1QA C1QB C1QC C1QTNF5 C4BPA C4BPB CA6 CCT4 CCT5 CD3D CD5L CDC42BPB CETP CFP CKMT1A COLEC10 COLEC11 COMP CPNE1 CRIP2 CRTAC1 DBH DPYS EAPP EHD3 EVA1B EXTL2 F13A1 F13B F5 FAT1 FBLN1 FBN1 FCMR FETUB FN1 GANAB GNPDA1 GP5 GTF3C3 HGFAC HLA-DRB5 HPR HRG IGF2 IGF2R IGLL1 IGLL5 ITIH1 ITIH2 ITLN1 JCHAIN KCTD12 KLKB1 LGALS3BP LMBRD1 LOC102723407 MAN2A1 MASP1 MASP2 MBL2 MMP2 MMRN2 MRC1 MST1 MYH10 MYL4 NAPA NOTCH3 OIT3 OLFM1 PCBP2 PCSK6 PGLYRP2 PIGR PIP PKLR PLOD1 PLSCR4 PLXDC2 PM20D1 PPME1 PPP3R1 PRKACB PRKCD PROS1 PSMD3 PZP RAB2A RAB4A RASA2 RNF11 RPL13 RPL31 RPL4 SELENOP SERPIND1 SHBG SLC19A1 SNCA SPTBN2 SRGN SSC5D ST13 ST8SIA4 SUCLG1 SYNE1 THBS3 THBS4 TNC TNN TOLLIP TSPAN9 TTN TXNDC5 VAC14 VCP VPS35 XRCC6 ZC3HAV1
Column: 41598_2025_6430_MOESM2_ESM.xlsx-Table_S7-Unnamed_2

Genes (90): ADD1 ADD2 ALAD ANK1 ANTXR2 APEH APMAP APOA1 APOA2 APOA4 APOB APOC1 APOC3 APOC4 APOD APOE APOL1 APOM ARHGEF1 C1R C1S C1orf56 CALR CANX CCT2 CCT7 CD34 CLC CLU CNDP1 COPS2 COPS5 CRKL DMTN EPB41 EPB42 ERMAP FAM151A FCN3 GOLPH3 GPLD1 GSN GYPA GYPC IGFALS INHBC KEL LTBP1 LY6G6F MMRN1 MPP1 MYCT1 NEDD8-MDP1 PCYOX1 PF4 PON1 PON3 PRKAR1A PROC PSMC1 PSMC2 PSMC3 PSMC4 PSMC5 PSMD11 PSMD12 PSMD13 PSMD2 PSMD6 RAB27B RAB6A RHD SAA2-SAA4 SELP SERPINA4 SLC2A1 SLC4A1 SPP2 SPTA1 SPTB STX7 TAOK3 TGFB1 THBS1 TMOD1 TPM1 TPM3 TTYH3 UBE2V2 UBR4
Column: 41598_2025_6430_MOESM2_ESM.xlsx-Table_S7-Unnamed_3

Genes (213): ABAT ACAA1 ACAA2 ACADVL ACAT1 ACLY ACO1 ACSL1 ACTR1A ADH1A ADH1B ADH4 ADH6 AGRN AGXT AHCY AKR1C4 AKR7A3 ALDH16A1 ALDH1A1 ALDH1L1 ALDH2 ALDH9A1 ALDOB ALDOC ANXA4 ANXA6 AOC3 AOX1 APRT ASL ASS1 AZU1 BCAP31 BGN BHMT CAND1 CBR1 CCAR2 CES1 CHI3L1 CLTC CMAS CPS1 CRYAB CRYZ CTNNB1 CUZD1 CYB5A DCTN1 DCTN2 DCXR DECR1 DERA DIAPH1 DLD DLST DMBT1 DNM1L DNPEP ECHS1 EEF1A1 EEF1B2 EEF1D EEF1G EEF2 EIF3A EIF3CL EMILIN2 EPHX1 EPHX2 EVA1A FABP1 FASN FBP1 FERMT2 FH FTCD FTH1 GABARAPL2 GAPDH GCH1 GLDC GLO1 GLUD1 GLUL GLYAT GMPPB GP2 GPX1 GRHPR GSTA2 H2AC20 H2AX H2AZ2 H2BC18 H2BC26 H3-3A H3-7 H3C1 H3C15 H4C1 HABP2 HAO1 HMGCL HMGCS2 HSD17B13 HSPA5 HSPD1 HSPE1 IGFBP1 ISOC1 LACTB LAMC1 LAMP2 LAP3 LMAN1 MACROH2A1 MACROH2A2 MAN2C1 MAPK4 ME1 MPO MPST MTHFD1 MVP NAMPT NAPRT NAXD NPTX2 OGDH OGDHL P4HB PAK2 PCCA PCCB PCK2 PDIA6 PEF1 PGM1 PGRMC2 PHGDH PLIN4 PRDX1 PRDX4 PRDX6 PRKCSH PRPS1 PRPSAP2 PSMA1 PSMA2 PSMA3 PSMA4 PSMA5 PSMA6 PSMA7 PSMB1 PSMB10 PSMB2 PSMB3 PSMB4 PSMB5 PSMB6 PSMB7 PSMB8 PSMB9 PSME1 PSME2 PTGFRN PTX3 PYGL QARS1 RAB14 RACK1 REEP5 REEP6 RPIA RPL12 RPL23 RPLP0 RPLP2 RPS14 RPS3 RPS9 RPSA RRBP1 S100A10 SDC4 SELENBP1 SERPINA5 SHMT1 SLC2A2 SLC35A4 SLC7A1 SOD2 SORD STX6 SULT1A1 SULT2A1 TFG TGM2 TKFC TMT1A TOP1 TPP2 TSN TST UGP2 UPB1 UROC1 VCAN VIM XDH
Column: 41598_2025_6430_MOESM2_ESM.xlsx-Table_S7-Unnamed_4; 41598_2025_6430_MOESM2_ESM.xlsx-Table_S8-Unnamed_47; 41598_2025_6430_MOESM2_ESM.xlsx-Table_S8-Unnamed_50; 41598_2025_6430_MOESM2_ESM.xlsx-Table_S8-Unnamed_53; 41598_2025_6430_MOESM2_ESM.xlsx-Table_S8-Unnamed_56; and 1 more

Genes (460): ABI1 ACSL4 ACTB ACTC1 ACTN1 ACTN4 ACTR2 ACTR3 ADAM10 ADAM15 ADD3 ADGRE5 ADGRG3 AHCYL1 ALCAM ALDH3B1 ALDOA ALPL ANO6 ANXA1 ANXA11 ANXA3 ANXA5 ARF3 ARF4 ARF5 ARF6 ARHGAP45 ARHGDIA ARHGDIB ARPC2 ARPC3 ARPC4 ARPC5 ARRDC1 ATP1A1 ATP1B3 ATP2B4 B2M BAIAP2 BAIAP2L1 BASP1 BIN2 BLVRB BRK1 BSG BST1 BST2 C16orf54 C5AR1 CA1 CA4 CAB39 CAPG CAPNS1 CAPZA1 CAPZA2 CAPZB CCR1 CD151 CD177 CD209 CD300A CD36 CD37 CD38 CD44 CD46 CD47 CD48 CD53 CD55 CD59 CD63 CD81 CD82 CD9 CD93 CD99L2 CDC42 CDC50A CEACAM3 CEACAM6 CEACAM8 CFL1 CHMP2A CHMP4A CHMP6 CIB1 CLEC12A CLEC1B CLEC4D CLEC5A CLIC1 CNN2 CNP COL18A1 COL6A1 COL6A2 COL6A3 CORO1A COTL1 CPNE3 CR1 CSF2RA CSTB CTNNA1 CTNND1 CTSG CXCR1 CXCR2 CYBA CYBB CYFIP1 CYFIP2 CYRIB CYTH1 DBI DCN DDAH1 DDAH2 DEFA1 DEFA3 DENND2D DIP2B DNAJC25-GNG10 DNASE1L1 DOCK2 DOCK8 DPP4 DYSF EFHD2 EHD1 EHD4 EIF4B EIF5A EMB ENG ENO1 EPB41L2 EPB41L3 EPS8 EPX ESAM EVI2B EXOC7 EZR F11R FAS FCAR FCER1G FCGR1A FCGR2A FCGR3B FERMT3 FGL1 FGR FKBP1A FLNA FLOT1 FLOT2 FMNL1 FTL FYB1 G6PD GAS7 GCA GDI2 GGT1 GLIPR2 GLRX GMFG GNA13 GNAI2 GNAI3 GNAQ GNAS GNB1 GNB2 GNB4 GNG12 GNG2 GNG5 GOLGA7 GP1BA GP1BB GP9 GPI GPRC5C GRB2 GRK6 GSTO1 GSTP1 HBA1 HBB HBD HCK HEBP1 HK3 HLA-A HLA-B HLA-C HLA-DRA HP HPRT1 HSP90AA1 HSP90AB1 HSP90B1 HSPA1B HSPA8 HSPG2 HTRA1 ICAM1 ICAM2 ICAM3 IDH1 IFITM2 IGFBP2 IGSF8 IL17RA IL18R1 ILK INSR IQGAP1 ITGA1 ITGA2B ITGA4 ITGA5 ITGA6 ITGAL ITGAM ITGAX ITGB1 ITGB2 ITGB3 JAK1 KCNAB2 KPNB1 KRAS LAIR1 LAMB1 LAMP1 LAT2 LCN2 LCP1 LDHA LDHB LGALS1 LILRB3 LITAF LRRC25 LRRC32 LTA4H LTB4R LTF LYN MAMDC2 MAPK1 MARCKS MARCKSL1 MARK2 MCEMP1 MFAP4 MFGE8 MGAM MIF MINK1 MME MMP25 MMP8 MMP9 MOB1B MPIG6B MPP7 MSN MYADM MYO1G NCKAP1L NCSTN NDRG1 NHERF1 NME1-NME2 NRAS NUMB OLFM4 ORAI1 OSTF1 P2RY2 PABPC1 PACSIN2 PARK7 PARVB PCBP1 PDCD10 PDCD6 PDCD6IP PDLIM1 PEBP1 PECAM1 PFN1 PGD PGK1 PIP4K2A PKM PKP2 PLA2G2A PLCB3 PLEK PLEKHO2 PLP2 PLSCR1 PLXNC1 PNP PODXL PPA1 PPIA PPP1CA PPP1CC PRDX5 PSTPIP1 PTAFR PTK2B PTPN6 PTPRA PTPRC PTPRE PTPRJ PYCARD RAB10 RAB11B RAB13 RAB1A RAB27A RAB31 RAB32 RAB35 RAB5B RAB5C RAB7A RAB8A RAB8B RAC2 RALA RALB RANBP1 RAP1A RAP1B RAP2B RAP2C RASAL3 RASGRP2 RDX RELN RGS14 RGS19 RHEB RHOA RHOG RIPOR2 RP2 RPL27 RRAS RSU1 S100A11 S100A12 S100A6 S100A8 S100A9 S100P S1PR4 SAA1 SDC1 SDCBP SELL SELPLG SEMA4A SEPTIN2 SERPINB1 SERPINE1 SH3BGRL SH3BGRL3 SHANK3 SIGLEC9 SIRPA SLC16A1 SLC16A3 SLC16A7 SLC1A4 SLC1A5 SLC29A1 SLC2A3 SLC2A5 SLC38A5 SLC39A14 SLC3A2 SLC43A1 SLC44A1 SLC44A2 SLC7A5 SLK SNAP23 SPN SRGAP2 STK10 STK24 STMN1 STOM STX11 STX4 STXBP2 STXBP3 SUMO3 SVEP1 SVIP SYK TAGLN2 TALDO1 TBC1D10B TBCA TKT TLN1 TLR2 TMBIM1 TMC6 TMC8 TMSB4X TNFAIP8 TPI1 TREM1 TSG101 TSPAN14 TSPAN2 TUBB TXNIP TYROBP UBC UBE2K UBE2NL VAMP3 VAMP5 VASP VCL VNN1 VNN2 VPS28 VPS4B VSTM1 VWF WASF2 WBP2 WDR1 YARS1 YWHAB YWHAE YWHAG YWHAH YWHAQ YWHAZ ZDHHC5 ZYX
Column: 41598_2025_6430_MOESM2_ESM.xlsx-Table_S7-Unnamed_5; 41598_2025_6430_MOESM2_ESM.xlsx-Table_S8-Unnamed_62; 41598_2025_6430_MOESM2_ESM.xlsx-Table_S8-Unnamed_65; 41598_2025_6430_MOESM2_ESM.xlsx-Table_S8-Unnamed_68; 41598_2025_6430_MOESM2_ESM.xlsx-Table_S8-Unnamed_71; and 2 more

Genes (76): ABCB4 ADAMTSL2 AGT ALB ANPEP APOF APOH AZGP1 B4GALT1 C2 C3 C4A C4B C6 C8A C8B C8G C9 CA2 CA3 CD109 CD14 CFH CFHR2 CFHR4 CFHR5 CFI CP CPB2 CPN1 CPN2 CRP CST3 CTBP1 DAG1 ENPEP F10 F2 F8 F9 FCGBP GC GPSM3 GPX3 HYOU1 ITIH3 ITIH4 KNG1 LBP LRG1 LRP1 LYVE1 MGAT1 NT5E OAF ORM1 ORM2 PLG PRG4 PTPRB RARRES2 RBP4 SAA2 SCARB1 SERPINA1 SERPINA10 SERPINA3 SERPINA6 SERPINC1 SERPINF1 SERPINF2 SERPING1 TF TNC VSIG4 VTN
Column: 41598_2025_6430_MOESM2_ESM.xlsx-Table_S7-Unnamed_6; 41598_2025_6430_MOESM2_ESM.xlsx-Table_S8-Unnamed_80

Genes (43): A1BG AFM AMBP ANGPTL4 APCS ATRN BTD C1RL C7 CDH1 CFD CPM EFEMP1 EFEMP2 F12 FBLN5 GCG HPX IGFBP4 IL1RAP INHBE LAMA2 LCAT LMAN2 LUM MAN1A1 MYL1 MYL11 PAM PKM PLTP PTGDS PVR QSOX1 SERPINA7 SPARCL1 TGFBI THBS2 TIMP1 TNFAIP2 TTR UCHL1 VCAM1
Column: 41598_2025_6430_MOESM2_ESM.xlsx-Table_S7-Unnamed_7

Genes (152): ABCB1 ACE ADGRL4 AHSA1 AMPD3 ANGPTL3 ANXA7 AP2S1 APOA5 AQP1 ARL3 ATP6V0A2 C4A C5 CALCRL CAP1 CAPN1 CASP3 CAST CAT CCT3 CCT6A CCT8 CD101 CD163 CD2AP CD84 CD8A CFHR1 CLDN5 CLEC3B CLIC2 CLIC4 CLTA CLTB CNDP2 COL6A3 COL6A6 CORO1C CPNE2 CRMP1 CSNK1G1 DBNL DEF6 EIF3K ELMO1 ERBIN F11 FABP4 FAH FBLN2 FBXL20 FCN1 FCN2 FGG FGL2 FHL1 FOLR2 FPR1 FUOM GNG7 GNPTG GOLM1 GPRC5B GSR GSS GYG1 HBG1 HCLS1 HEG1 HLA-C HLA-DRB1 HP HPN IST1 ITGA2 ITGA9 ITM2B LGALS3 LIMS1 LIPC LY96 MT1X MTPN MUC1 MUC5B MUCL1 MYH9 MYL12B MYL6 MYO1D NAGK NCAM1 NCKAP1 NHERF2 NIBAN1 NID1 NOTCH1 NPEPPS NRP1 PAICS PARVG PFKL PGLYRP1 PLSCR3 PLVAP PLXNB2 POSTN PPIB PRG2 PTGES3 PTK7 PTPRB PTPRCAP PXDN RAB1B RAC1 RAN RETN RHOF RPL14 RPL7A RPS6KA1 S100A4 SEMA4B SEPTIN9 SERPINA1 SFTPA1 SKP1 SLA SLC11A2 SLC12A5 SLC30A1 SLC6A1 SLPI SMIM1 SRC SRI STEAP3 STEAP4 STK26 TCP1 TFRC THY1 TNXB TRAPPC3 TSPAN4 UBE2M VAT1 WARS1 WDR91 YES1
Column: 41598_2025_6430_MOESM2_ESM.xlsx-Table_S7-Unnamed_8

Genes (138): A2M ABI3BP ACHE ADAMDEC1 ADGRG6 ADIPOQ AGAP1 AHSG AIDA AKR1A1 ANGPT1 ANGPTL2 ANGPTL6 AP2A1 ATP6V0A1 ATP6V0D1 BCAM BCHE BMP1 C1QA C1QB C1QC C1QTNF5 C4BPA C4BPB CA6 CCT4 CCT5 CD3D CD5L CDC42BPB CETP CFP CKMT1A COLEC10 COLEC11 COMP CPNE1 CRIP2 CRTAC1 DBH DPYS EAPP EHD3 EVA1B EXTL2 F13A1 F13B F5 FAT1 FBLN1 FBN1 FCMR FETUB FN1 GANAB GNPDA1 GP5 GTF3C3 HGFAC HLA-DRB5 HPR HRG IGF2 IGF2R IGLL1 IGLL5 ITIH1 ITIH2 ITLN1 JCHAIN KCTD12 KLKB1 LGALS3BP LMBRD1 LOC102723407 MAN2A1 MASP1 MASP2 MBL2 MMP2 MMRN2 MRC1 MST1 MYH10 MYL4 NAPA NOTCH3 OIT3 OLFM1 PCBP2 PCSK6 PGLYRP2 PIGR PIP PKLR PLOD1 PLSCR4 PLXDC2 PM20D1 PPME1 PPP3R1 PRKACB PRKCD PROS1 PSMD3 PZP RAB2A RAB4A RASA2 RNF11 RPL13 RPL31 RPL4 SELENOP SERPIND1 SHBG SLC19A1 SNCA SPTBN2 SRGN SSC5D ST13 ST8SIA4 SUCLG1 SYNE1 THBS3 THBS4 TNN TOLLIP TSPAN9 TTN TXNDC5 VAC14 VCP VPS35 XRCC6 ZC3HAV1
Column: 41598_2025_6430_MOESM2_ESM.xlsx-Table_S8-Unnamed_2; 41598_2025_6430_MOESM2_ESM.xlsx-Table_S8-Unnamed_5; 41598_2025_6430_MOESM2_ESM.xlsx-Table_S8-Unnamed_8; 41598_2025_6430_MOESM2_ESM.xlsx-Table_S8-Unnamed_11; 41598_2025_6430_MOESM2_ESM.xlsx-Table_S8-Unnamed_14; and 2 more

Genes (89): ADD1 ADD2 ALAD ANK1 ANTXR2 APEH APMAP APOA1 APOA2 APOA4 APOB APOC1 APOC3 APOC4 APOD APOE APOL1 APOM ARHGEF1 C1R C1S C1orf56 CALR CANX CCT2 CCT7 CD34 CLC CLU CNDP1 COPS2 COPS5 CRKL DMTN EPB41 EPB42 ERMAP FAM151A FCN3 GOLPH3 GPLD1 GSN GYPA GYPC IGFALS INHBC KEL LTBP1 LY6G6F MMRN1 MPP1 MYCT1 NEDD8-MDP1 PCYOX1 PF4 PON1 PON3 PRKAR1A PROC PSMC1 PSMC2 PSMC3 PSMC4 PSMC5 PSMD11 PSMD12 PSMD13 PSMD2 PSMD6 RAB27B RAB6A RHD SAA2-SAA4 SELP SERPINA4 SLC2A1 SLC4A1 SPP2 SPTA1 SPTB STX7 TAOK3 TGFB1 THBS1 TMOD1 TPM1 TTYH3 UBE2V2 UBR4
Column: 41598_2025_6430_MOESM2_ESM.xlsx-Table_S8-Unnamed_23; 41598_2025_6430_MOESM2_ESM.xlsx-Table_S8-Unnamed_26; 41598_2025_6430_MOESM2_ESM.xlsx-Table_S8-Unnamed_29; 41598_2025_6430_MOESM2_ESM.xlsx-Table_S8-Unnamed_32; 41598_2025_6430_MOESM2_ESM.xlsx-Table_S8-Unnamed_35; and 3 more

Genes (416): A1BG A2M ABI1 ABI3BP ACHE ACTR2 ADAM15 ADAMTSL2 ADD2 ADH4 ADIPOQ ALAD ALB ALDH16A1 ALPL ANGPT1 ANGPTL6 ANK1 ANO6 ANTXR2 ANXA1 ANXA3 ANXA6 AP2A1 APOA1 APOA4 APOL1 ARF3 ARF4 ARF5 ARHGAP45 ARHGDIA ARHGDIB ARPC4 ARPC5 ATP1A1 ATP6V0A1 AZGP1 B2M B4GALT1 BAIAP2L1 BASP1 BCHE BGN BIN2 BMP1 BRK1 BST1 BST2 C1QB C1QTNF5 C1orf56 C4BPA C4BPB C5AR1 CA1 CA4 CA6 CAB39 CAPG CASP3 CBR1 CCR1 CD151 CD177 CD36 CD44 CD46 CD53 CD55 CD59 CD5L CD82 CD93 CDC42 CDC42BPB CEACAM3 CEACAM8 CETP CFHR2 CFI CFP CHMP2A CHMP4A CLEC12A CLEC4D CLEC5A CNDP1 COLEC10 COLEC11 CP CPNE3 CPS1 CR1 CRIP2 CRP CRTAC1 CSF2RA CST3 CSTB CTNNA1 CTSG CXCR1 CXCR2 CYFIP2 CYRIB DAG1 DBH DCN DEFA1 DEFA3 DENND2D DERA DLST DMTN DNAJC25-GNG10 EAPP EEF1A1 EEF1B2 EEF1G EHD1 EHD4 EIF4B EIF5A EMB ENO1 EPB41 EPB42 EPHX2 ERMAP EVA1B EXTL2 EZR F10 F5 F8 FABP1 FAM151A FAS FAT1 FBLN1 FCAR FCER1G FCGR1A FCGR2A FCMR FERMT2 FETUB FGA FGB FGG FGR FMNL1 FTH1 FTL FYB1 G6PD GANAB GAPDH GAS7 GC GCA GGT1 GLIPR2 GNA13 GNAI2 GNAI3 GNAS GNB1 GNB2 GNB4 GNG5 GP1BB GP2 GPI GPLD1 GPR84 GPRC5C GRB2 GRK6 GSN GSTO1 GTF3C3 GYPA GYPC H1-3 H2AC20 H2AX H2AZ2 H2BC18 H2BC26 H3-7 H3C1 H4C1 HABP2 HCK HGFAC HK3 HLA-A HLA-B HLA-C HP HPR HPX HRG HTRA1 ICAM1 ICAM2 ICAM3 IDH3B IGFBP2 IGLL1 IGLL5 IL17RA IL18R1 INSR ITGA1 ITGA4 ITGAM ITGAX ITGB1 ITGB2 ITIH3 ITIH4 ITLN1 JCHAIN KEL KLKB1 KRAS LAMB1 LAMP2 LAP3 LAT2 LBP LDHA LGALS3BP LILRB3 LITAF LMBRD1 LOC102723407 LRG1 LRRC25 LTB4R LTBP1 LY6G6F LYN MACROH2A1 MACROH2A2 MAPK4 MAPT MARCKS MASP1 MBL2 MCEMP1 MFAP4 MGAM MGAT1 MIF MMP8 MMRN1 MPO MSN MYL11 MYO1G NAMPT NCDN NCKAP1L NCSTN NDRG1 NDUFS1 NHERF1 NOTCH3 NRAS NSF OLFM4 ORM1 OSTF1 P2RY2 PCCA PCCB PCSK6 PDCD6IP PECAM1 PF4 PFN1 PGD PGK1 PGM1 PKLR PKM PKP2 PLA2G2A PLP2 PLSCR1 PM20D1 PON1 PON3 PPIA PPP1CC PPP3R1 PRKACB PROS1 PRSS2 PRSS3 PSMC1 PSMC4 PSMD13 PSMD14 PSMD3 PSME1 PSME2 PSTPIP1 PTAFR PTGFRN PTPN6 PTPRA PTPRC PYCARD PZP QARS1 RAB13 RAB27B RAB35 RAB5B RAB5C RAB7A RAB8A RAB8B RALB RANBP2 RAP1B RASAL3 RASGRP2 RBP4 RDX RHD RHEB RHOA RHOG RIPOR2 RP2 S100A11 S100A12 S100A6 S100A8 S100A9 S1PR4 SAA1 SAA2 SCARB1 SDC1 SELP SELPLG SERPINA1 SERPINA3 SERPINA4 SERPINA7 SERPINB1 SERPINE1 SERPINF2 SERPING1 SH3GL2 SHANK3 SHBG SIGLEC9 SLC16A3 SLC16A7 SLC1A4 SLC1A5 SLC2A1 SLC2A5 SLC38A5 SLC39A14 SLC3A2 SLC44A1 SLC4A1 SLC7A5 SLK SNAP23 SNAP25 SNCA SPN SPP2 SPTA1 SPTB SPTBN2 SSC5D ST13 ST8SIA4 STK10 STK24 STXBP2 STXBP3 SYNE1 TF TGFB1 THBS1 THBS4 TIMM13 TKT TLR2 TMOD1 TNFAIP8 TNN TPM3 TSPAN2 TYROBP UBC VNN1 VNN2 VSTM1 VTN VWF WASF2 XPNPEP2 ZDHHC5
Column: 41598_2025_6430_MOESM2_ESM.xlsx-Table_S13-Unnamed_1

Genes (11): ADAMTS13 ANGPT1 ENO2 ICAM1 PF4 SDC1 SELP SERPINC1 SERPINE1 VCAM1 VWF
Column: 41598_2025_6430_MOESM2_ESM.xlsx-Table_S14-Unnamed_5

Genes (612): A1BG A2M ACAA1 ACAA2 ACAT1 ACAT2 ACE ACO1 ACO2 ACTB ACTG2 ACY1 ADAMTS1 ADAMTS13 ADAMTSL2 ADAMTSL4 ADGRF5 ADGRG6 ADH1A ADH1B ADH4 ADIPOQ AFM AGT AGXT AHSG ALB ALCAM ALDH1A1 ALDOA ALDOB ALDOC ALPL AMBP AMY2A ANG ANGPTL3 ANGPTL6 ANPEP APCS APMAP APOA1 APOA2 APOA4 APOA5 APOB APOC1 APOC3 APOC4 APOD APOE APOF APOH APOL1 APOM ARPC2 ASGR2 ASL ASS1 ATP1A3 ATP1B1 ATP5F1A ATP5F1B ATP6V1B2 ATRN AZGP1 B3GNT2 B4GALT1 BASP1 BCHE BHMT BHMT2 BLMH BLVRB BPGM BTD C1QA C1QB C1QC C1R C1RL C1S C1orf56 C2 C3 C4A C4B C4BPA C4BPB C5 C6 C7 C8A C8B C8G C9 CA1 CA2 CA3 CACNA2D1 CADM1 CALM3 CALR CAND1 CANX CAPN1 CAPZA2 CAPZB CASP14 CAT CCL21 CD109 CD14 CD163 CD248 CD44 CD55 CD59 CD5L CD93 CDH1 CDH13 CDH2 CDH5 CDHR2 CELA3B CES1 CETP CFD CFH CFHR1 CFHR2 CFHR3 CFHR4 CFHR5 CFI CFL1 CFP CHGA CHI3L1 CHL1 CKB CKM CKMT1A CLEC11A CLEC3B CLTC CLU CNDP1 CNTN1 COL18A1 COL1A1 COL3A1 COL6A1 COL6A2 COL6A3 COLEC10 COLEC11 COMP CORO1A CP CPB2 CPN1 CPN2 CPS1 CRISP3 CRP CRTAC1 CRYZ CSF1R CST3 CST6 CTBS CTSB CTTN CYCS DAG1 DBH DBI DCD DCXR DDT DEFA3 DMGDH DNM1 DPT DPYSL2 DSC1 DSG2 DSP EAPP ECH1 ECHDC3 ECI1 ECM1 EEF1A1 EEF2 EFEMP1 EIF4G3 ENG ENO1 ENO3 ENPP2 EPHX2 ERAP1 EXT1 EZR F10 F11 F11R F12 F13A1 F13B F2 F5 F7 F8 F9 FABP1 FABP4 FABP5 FAH FAM20C FAM3C FAP FBLN1 FBLN2 FBLN5 FBN1 FBP1 FCGBP FCGR3A FCGR3B FCN1 FCN2 FCN3 FCRL5 FETUB FGA FGB FGFBP2 FGG FGL1 FH FLNA FLNB FLNC FLT4 FN1 FSTL1 FSTL3 FTL FUCA2 GALNT2 GANAB GAPDH GC GGH GLIPR2 GLRX GLUD1 GLUL GM2A GNAI1 GNB1 GNPTG GOLM1 GOT1 GOT2 GP1BA GPD1 GPI GPLD1 GPX3 GRN GSN GSR GSS GSTO1 GTF2IRD2 H1-0 H1-3 H2AC20 H2AC21 H2BC21 H3-3A H4C1 H6PD HABP2 HAMP HBA1 HBB HBD HBG1 HEG1 HEXB HGFAC HIBADH HP HPD HPR HPX HRG HSD17B8 HSP90AA1 HSP90AB1 HSP90B1 HSPA4 HSPA5 HSPA8 HSPD1 HSPE1 HSPG2 HTRA1 HYAL1 HYOU1 ICAM1 ICAM2 ICOSLG IDH1 IGF1 IGF2 IGF2R IGFALS IGFBP1 IGFBP2 IGFBP3 IGFBP4 IGFBP5 IGFBP6 IGFBP7 IGL IGLL1 IGLL5 IL1R2 IL1RAP IL33R ILF2 INA INHBC INHBE ISLR ISOC2 ITGB1 ITIH1 ITIH2 ITIH3 ITIH4 ITLN1 ITM2B JCHAIN KCNQ2 KIT KLKB1 KNG1 KRT1 KRT10 KRT14 KRT16 KRT2 KRT5 KRT6B KRT9 KRTDAP LAMA2 LAMB1 LAMC1 LBP LCAT LCN2 LCP1 LDHA LDHB LGALS3BP LILRA3 LMAN2 LPA LRG1 LRP1 LTA4H LTBP1 LTBP4 LTF LUM LYVE1 LYZ MACROH2A1 MAN1A1 MAN2A1 MASP1 MASP2 MB MBL2 MBP MCAM MDH1 MDH2 MED30 MEGF8 MET MFAP4 MGAT1 MINPP1 MMP2 MMP9 MMRN1 MMRN2 MPO MRC1 MSN MST1 MTHFD1 MYOC NCAM1 NEFL NEFM NID1 NOTCH3 NPC2 NRCAM NRP1 NUCB1 OAF OGN OIT3 OLFM1 ORM1 ORM2 OTC P4HB PAM PARK7 PCBD1 PCMT1 PCOLCE PCSK9 PCYOX1 PDGFRB PDIA3 PDIA4 PDIA6 PEBP1 PEBP4 PEPD PF4 PFKL PFN1 PGAM1 PGK1 PGLYRP1 PGLYRP2 PI16 PIGR PKM PLA2G2A PLA2G7 PLG PLP1 PLTP PLXDC2 PLXNB2 PNLIP PNP PODXL PON1 PON2 PON3 POSTN PPBP PPIA PPIB PRDX1 PRDX2 PRDX5 PRDX6 PRG2 PRG4 PRKCSH PROC PROCR PROS1 PROZ PRSS1 PRSS2 PRTN3 PSAP PSAT1 PSMA1 PSMA3 PSMA4 PSMA5 PSMA7 PSMB3 PSMB4 PSMB6 PSMB7 PSME2 PTGDS PTPRF PTPRJ PTX3 PVR PXDN PYGL PZP QSOX1 RAN RARRES2 RBP4 REG1A REG1B REG3A RELN RETN RNASE1 RNASE4 RNH1 RNPEP RPLP0 RPLP2 RPS27A S100A8 S100A9 SAA1 SAA2 SAA2-SAA4 SBSN SELENBP1 SELENOP SELL SERPINA1 SERPINA10 SERPINA3 SERPINA4 SERPINA5 SERPINA6 SERPINA7 SERPINB1 SERPINC1 SERPIND1 SERPINE1 SERPINF1 SERPINF2 SERPING1 SFTPB SHBG SIGLEC14 SLC25A4 SLC3A2 SLC4A1 SLPI SOD1 SOD2 SOD3 SORD SPARCL1 SPINK1 SPP1 SPP2 SPTAN1 SPTBN1 SRGN SSC5D ST13 STXBP1 SVEP1 SYN2 TAGLN2 TALDO1 TCN2 TF TFPI TFRC TGFBI THBS1 THBS4 TIMP1 TIMP2 TKFC TKT TLN1 TNC TNN TNXB TPI1 TPM1 TST TTR TUBA1A TUBA4A TUBB TUBB4A TXN TXNDC5 UGP2 VAMP2 VASN VCAM1 VCAN VCL VDAC1 VNN1 VSIG4 VSNL1 VTN VWF WARS1 WFDC2 YWHAE YWHAG YWHAH YWHAZ
Column: 41598_2025_6430_MOESM2_ESM.xlsx-Table_S17-Unnamed_6

Paper: PMC12215025
